Paper: PMC10762800
Source: Rummagene, which extracts columns of genes from supplementary tables. Genes are given as human symbols even where the study used another organism, and not in the table's order.

Column: Table3.xlsx-Hoja2-Unnamed_5
Genes (5): ABCC9, CLIC2, GJA5, HCN4, KCNE3

Column: Table3.xlsx-Hoja2-Unnamed_6
Genes (5): ABCC9, KCNJ18, KIF20A, NKX2-5, SCN5A

Column: Table3.xlsx-Hoja2-Unnamed_7
Genes (5): HCN4, KIF20A, SGO1, TRDN, TTN

Column: Table3.xlsx-Hoja2-Unnamed_8
Genes (5): ABCC9, AKAP9, CITED2, DMPK, KCNE2

Column: Table2.xlsx-Hoja1-Unnamed_2
Genes (37): ABL1, ACTG1, ADCY7, ARHGAP1, ATP6V0E1, BAG3, BTG1, CNIH1, EIF3I, EPHA4, FEM1C, G0S2, GADD45B, GNS, HIPK3, ITGAV, ITGB8, KDELR2, MAP1B, MLEC, NPTN, OSMR, PARP1, PDGFRA, PRKAA1, RAN, RTN4, SLC39A8, SMARCD2, SOS1, SPEN, SPTSSA, TOB2, TSC22D1, UBE3C, UBE4B, UQCRQ

Column: Table2.xlsx-Hoja1-Unnamed_3
Genes (13): ACTG1, ADCY7, ARHGAP1, ATP6V0E1, BAG3, CCND1, CTNNB1, HDGF, HIPK3, KLF9, PARP1, STARD7, TM4SF1

Column: Table2.xlsx-Hoja1-Unnamed_4
Genes (14): ACTG1, CACNA2D1, CCND1, CNIH1, DDIT4, GAB1, ITGAV, PFKFB2, PRKAA1, RTN4, SOS1, SPEN, TSC22D1, UQCRQ

Column: Table2.xlsx-Hoja1-Unnamed_5
Genes (15): ABL2, CCND1, CTNNB1, EPHA4, F13A1, HDGF, ITGAV, MYH9, NDUFA9, OSMR, PIK3R1, PRKAB2, RABGAP1L, SPEN, STARD7

Column: Table2.xlsx-Hoja1-Unnamed_6
Genes (13): ABL2, BRIP1, CACNA2D1, CDC37L1, EIF3I, FXN, GAB1, HIPK3, ITGAV, MYH9, RABGAP1L, SLC39A8, TMPO

Column: Table2.xlsx-Hoja1-Unnamed_7
Genes (14): ACSL3, BRIP1, CACNA2D1, CCND1, CELSR2, JUN, KDELR2, NDUFA9, PAFAH1B1, PRKAB2, RAN, SOS1, SPEN, TMPO

Column: Table2.xlsx-Hoja1-Unnamed_8
Genes (13): ABL2, BTG1, CCND2, KLF9, MAP1B, MCL1, NAGA, PDGFRA, PPP2R5C, PRKAA1, RAC1, SOS1, TSC22D1

Column: Table2.xlsx-Hoja1-Unnamed_9
Genes (13): CTNNB1, DDIT4, F13A1, ITGAV, MAP1B, NAGA, PIK3R1, PPP2R5C, RAC1, SOS1, SPTSSA, STAT3, TMPO

Column: Table2.xlsx-Hoja1-Unnamed_10
Genes (27): ACSL3, CACNA2D1, CCND1, CCND2, CDC37L1, CTSF, EIF4G2, HIPK3, HLA-B, JUN, KPNA6, MCL1, MLEC, MYH9, MYL12A, NPTN, NRAS, NUAK1, PFKFB2, PPP1CB, PPP2R5C, PRKAA1, RABGAP1L, SOS1, STAT3, TM4SF1, TMPO
